Gene lists read by software from the paper's tables and supplementary files (Rummagene). Names were converted to human gene symbols, whatever the organism studied; row order is not kept.

Genes (1754): RNF115 ZC3H7A F13B BCOR SORCS3 F11 RHOBTB2 LGALS8 LRRC74A DGKG CD63 TTC33 USP53 PFKFB4 NHLH2 FMN1 COCH ADAMDEC1 CLVS2 ZMAT4 ADA ZNF318 CAV3 TSPAN13 NAPEPLD B3GNT2 CPT2 LRRN4CL EDRF1 REEP1 SYCP1 TBX15 PLXNA2 SPATS1 TMEM196 KIF13B SYT13 G2E3 TEAD4 RARA NEO1 SLC39A12 OMD STK39 ZNF134 TMEM183A MEGF10 ZFAND5 ARID1A SV2B SPATA16 ERICH3 SNX25 OTX1 RHBDL2 MALT1 GOLGB1 FZD5 TRPC5 DNAI3 PTPN6 RREB1 CRY2 GPAT3 IL17RD LECT2 OTOGL SLCO4A1 CD163 NUP88 GPR26 MTCL2 NUP205 MAP2K3 USP54 TRPA1 CHD7 IGFBP4 CDH12 SPIN3 NUMA1 FZD7 NOTCH3 NPRL2 ABHD12B CYP27A1 TTLL9 ONECUT1 UCP3 CCDC102B THSD1 GUCY1A1 IL33 RXFP2 ATP1A3 FXYD6 RAG2 TTC6 CPD MS4A2 CGA CCKAR SLC13A3 YBX2 CENPE SHROOM4 LSAMP SLC7A3 DNAH14 PKD1L2 GPIHBP1 RAMP1 PAPPA2 AIMP2 FAM78A ATP1A2 CHRNA9 PPP6R3 ODAD2 ASXL3 FAM167B KIF3C MYRFL GABRR3 RTTN FMNL1 ANKAR SYPL1 OTOA TRIM36 ASB10 AGXT2 RAB40B PMP22 SASH1 P4HA3 DDB2 ANK2 RAB7A GLRA3 BPHL MMP15 PXYLP1 SOX4 TRIM42 LRRC55 ATP1B4 CAPRIN1 PEAK1 IL12RB2 ZBTB16 SCN10A KCNV2 ELAVL4 RPTN NKAIN2 WDR87 POGZ HSPBAP1 RASSF4 FANK1 PER1 PDLIM3 SPAG17 MAMSTR CLEC7A SLC15A4 DIP2A TNFRSF9 COLEC10 TMEM232 XDH CWC22 TEAD3 ADAMTS9 GALNT13 HBP1 BMP2 FBXO30 SOSTDC1 EML5 AMER1 FER1L6 MYB PAX6 ACAP3 ITPKC FAM169A GPLD1 SLC14A2 CEP250 SOX13 LRRN3 KCNK10 DYRK4 ERICH6 KIAA0319 CFAP69 LYSMD2 NYAP2 KY PMFBP1 CFAP206 ABCC2 SFXN5 RASA4B SPTBN5 PRR27 RAD51AP2 CD200R1L ASTL EMB FLI1 TSPAN8 DIO2 FRYL TECTB NOTCH1 CTXN3 HTR1F UGT8 PIK3R2 MUCL3 TEP1 TMC7 TMEM45A ZBTB7A DCC NT5C3B PSME4 RET ZNF311 PATZ1 BCL9L WHAMM ZMIZ1 NUGGC PEX5L ARHGEF15 CEP152 PKP2 TMEM225 CDK4 LY75 CHST4 SMNDC1 COL15A1 SYTL2 PPM1K NEGR1 SLC1A6 TSPAN19 NEDD1 OTOL1 PTPRZ1 GABRB1 INPPL1 ZCWPW1 TIE1 ZFX EEIG2 RAB3GAP1 IGSF22 SLC16A9 S100A1 RBM11 HNF4G OTOG NUBP1 SCN11A HDAC7 FLT3 PCBP4 EDA NEFL MYCT1 ALDH16A1 ZNF507 FMNL3 CPT1B ERICH6B KCNMB2 CTSV SEPTIN7 FGA UNC80 GRHL2 DSC1 SBK1 RYR2 LRP1B TMIGD2 SH2B3 KDR PUS3 ABHD2 SERTAD1 ADAM15 CACNB4 FLACC1 ZNF251 C1GALT1 WNT5A RBP3 SESTD1 AFP UBE2R2 EFCAB6 TMEM132D SNRPN WLS DSG4 CCDC71L SLC5A12 YAP1 IFNA1 CLDN14 MGAM2 RTKN TFAP2C TMEM175 DPPA2 ANP32B GRIN2B GLIPR1L1 SEMA5B DZIP1 MED12 ELAPOR2 ITPKB TRIM28 DRC7 STRA8 ADH1C HOXD3 MARCKSL1 HDX ATOH7 RNF122 DNAJB6 PLEKHG3 RGS20 MYBL1 SLC13A1 PLCH1 COL24A1 JAG2 CASKIN2 LPP FRMPD2 SLC3A1 MOGAT2 RASGEF1B PCDH20 ATP8B4 LRRC66 DCDC2 SEMA4G SLC35F4 SORT1 DBP MITF GRIK3 TRHDE GADD45G GMNC MCAM ROBO2 NR3C2 TAFA2 G3BP2 DISC1 ITPRID1 UBE2B CSN1S1 DNAI4 APOH PIGA CORIN DCAF7 CLIC1 FAM177B FSIP1 FOXO3 TDRD15 ID3 PARPBP CES5A LRRC24 SPTLC3 REEP2 ANKEF1 PLEKHA5 CLGN CTSF SGCD RUNX1 LRRC18 CDC20B ZNF2 SUFU DPYSL5 MPEG1 HSP90AB1 SIK1 LAMB1 PLXND1 SLC4A3 CAPN1 FRRS1L FUT1 FGD1 AK9 CCND2 THRB RHOG KIF26A CBX5 GRIP1 INKA2 HCAR2 NID2 DNAH5 XPO1 CFAP43 EPYC MYBPC3 MARCHF10 WASHC4 ZDBF2 KLHL29 STX1A GNAO1 QSER1 SPOCK3 LRRTM3 ST18 MT-ND4 RAB8A ANO2 GRIN2A FBXO32 HSD17B4 TNPO1 AFF2 KIF5C CFAP47 CRISPLD2 BTG1 CNTN5 GPAT4 RABGEF1 IBSP TNFSF10 BRDT IRS1 CACNA1E GJD2 RALGPS2 TRIM8 EBF3 UNC5B MTR OLFML1 NAMPT PHLDB2 EIF1B MYOD1 PPFIBP2 CHKB MSTN CAPN10 ALPK2 SYNE2 RAPGEF1 USF3 GRB10 PNRC2 PDE4D NECTIN1 RTN4RL1 ADGRE3 TEDDM1 TRIM63 RBP7 NPY5R KHDRBS1 SLC35G1 ADGRG7 SOX8 LRRC49 GPR149 ELAPOR1 ZBTB4 NLRP4 SH2B2 RASA3 PLSCR5 KIAA1210 SLC25A42 CPSF1 ADPRH TUB SYCP3 LRRC45 NOTO TIA1 BCAM UBN1 TSPAN18 FAM13A COL22A1 ZBP1 HMOX2 RGCC DYNC1I1 KRT23 FLRT2 PPFIA2 IRS2 TTC28 POU2F3 KDM7A RGS21 SARM1 GASK1A PIWIL3 ANPEP TMF1 XKR9 FCHSD2 MAP4K4 MGAM IL34 ACO1 SPNS2 WNT4 TCF4 KCNH8 PLCXD3 ASAH2 CDH23 MAFB ARHGEF10 DAPK1 CYGB SLC6A5 GARNL3 IYD UNC79 KCNJ13 PPP1R3D RASSF2 BNC1 TRIM47 ARL6 RENBP RAI14 TIMP4 COG4 RFX8 RSBN1 FAM135B PDE11A IGSF3 FMO4 C6 RBM20 SI PTPRA LBH TRPM3 SVOP TRAM2 FUCA1 OPRD1 CRTC3 SLC8B1 STPG2 RPL23A AICDA NMBR ARMC3 OSBP CCDC6 CFI SYT10 AFF1 LAMA1 ACSL3 RABGGTB PCBP2 ACMSD TTC12 PPP2R3B MBNL1 EAPP SNTG1 ARMC12 SNX2 CRACDL RNF146 CIAPIN1 KIAA2012 ZNF217 MYF6 CUL1 TMC2 HADHA TMEM82 STON1 NWD2 ARAP2 DUSP10 TRPM8 EFHB TNFRSF11B ZNF662 XKR4 NES NEURL1B MYADML2 A1CF ABCA12 SLC9A4 LIN28B HYAL2 SERPINE2 ATP10B NLGN1 GLP2R GPX3 SHC4 PAX3 SPINK5 HAVCR2 TMEM52B DCTN2 LZTS1 FAM117A SLC35E2B DLGAP1 CTNND1 MAP1A LAMA4 SHMT1 ECHDC3 COL25A1 NEXMIF RAG1 MROH2B SUPT6H ZNF467 FOSL2 NPR3 CDC42EP3 CFAP61 PTCH2 SERPINB13 PLA2G15 TMTC3 FRMD4A ABHD14A ANGPT1 RC3H1 ZMYM2 CYP1A1 SLC25A36 NOL4 CDHR2 MT-ND4L SOCS7 ADAM2 LDLRAP1 CSMD1 SPINK13 DBN1 SLPI HES1 DRC11L UNC13C LMOD2 SLC24A2 SLC6A1 PDZRN4 PLOD1 LNX1 SLAMF1 ADD2 MT-CYB RSPH3 PABPC1L CDC37L1 SPAG6 CFAP92 ISYNA1 CDH5 CDH9 SLC2A2 PRICKLE1 GIMAP2 ZSWIM5 NIPAL4 PTOV1 CFAP58 CUL7 SLC12A5 RSPH6A MAFF PCDH19 CLRN1 SESN1 QTRT2 MACROD2 NEK5 FBXO4 FOXR2 ZNF648 PLG MYO3A WDR49 TRAF3IP2 MYLK4 MAP7 ENTPD3 USP2 UBE2U PHF21A EPHB3 DHX8 GPRC5C RCOR2 SSTR1 SLC36A3 STARD13 FKBP5 UGGT1 FBXL13 CCN1 NELL1 SPEF2 ADGRB3 LPIN1 GPCPD1 GABRA1 SNIP1 GADD45A TAFA3 FSCN1 KCNB2 TCHHL1 TAF7L TRAP1 TRIM44 MRO LRIT1 CLDN5 PPP1CB VCPIP1 CPA6 LRATD2 AFM PPTC7 ABCC12 B3GNT8 IQSEC1 CFAP44 ARHGEF40 NLRP2 SMAD3 TRIM55 STK31 NFIB GNG5 FZD1 ALDH8A1 SERPINB2 TBC1D32 VPS72 ASB8 SLC27A2 CRNN CNNM4 CPM ANO3 PXDC1 CCSAP DTHD1 FERD3L TTC29 MROH5 FOXG1 MYO10 GRM5 RNASE9 CA3 GLUL NALCN APLN ATP13A5 IRF8 NWD1 LUZP2 CDKN1A TCHH ARID5B TPK1 SLC26A8 COXFA4L2 A2ML1 HKDC1 SYNRG CEBPB CACNB2 MLXIPL SLC17A3 CTSS SLC9A7 CDH18 SLC35D4 HPGD GABRR1 CEACAM18 BAHCC1 WDR6 DTX4 HAP1 LACTBL1 STARD9 BRCA2 BLK FYCO1 SLC24A1 DNAJB5 CEBPE MARCKS ONECUT2 GPC5 CNBD2 DEFB116 MATR3 KIF2B LCT S100Z SLC5A3 NRCAM TNFAIP2 USP43 ARRDC2 HYCC1 ANXA10 TCF7L2 EYS ILKAP PPP1R1C RORB HK2 AGPAT5 NFXL1 ELL2 INSYN2B LRRIQ1 DYDC1 TBL1X PRCP ASB15 NRK LMLN DKK1 ATF7 CNTN3 CTNND2 GAPT HYDIN CCDC30 CD248 SIDT1 GPR22 RNF149 BTN1A1 NR2E1 RNF144B UCKL1 TNR TACR3 SMCO2 GRIK1 RBM41 DNAH10 PITPNC1 TAFA1 SYTL3 CFAP65 GPR137B JMY AKIRIN2 NEU3 SEMA6D PPP2R2B AXDND1 LHX9 CYSLTR2 WSB1 SPATA17 ETS2 ABCD1 SPTSSB UBE2O SHC3 IL5RA PPP1R14B JADE1 CR1 RAD18 PTMS CADPS GFUS TBATA PAFAH1B3 EPB41L4A MINAR1 DNAH6 SYT14 ACSM4 MOCOS HEPHL1 IP6K3 KCNG3 LIN7A SAXO1 FOXP2 PPP1R16B CLEC2D NOX4 GNG11 CLCN5 THAP9 SAMD1 NPC1L1 RETSAT MCFD2 MYLK3 HINT1 CARMIL1 NR3C1 CDC25B STK17B PAQR3 ZEB2 KCNU1 CRP HYAL4 TAS2R1 ANKH LEKR1 ENO4 TRIML1 ITSN1 WSCD1 CNTNAP4 PSME3IP1 ZNF280D ST8SIA4 ACBD4 SHANK3 ANXA13 PRTG STAT4 ETS1 ANKS4B DCUN1D1 PLEKHH3 ERG TTC9 STOX1 PCDH12 APCS MMP27 RGS1 GLDC MROH9 TNFSF8 ARHGAP29 RCBTB2 LOXHD1 FRY CATSPERT KALRN CCDC60 NPY2R SH3BP5 SLC22A16 LFNG JAKMIP2 FRMD5 PLD5 PLD3 PLXNB2 PRR13 PARN LINGO2 BPIFC SH3GL2 SENP2 TBX22 OXSR1 TMC5 EML6 KIAA1191 INTS3 PCLO PAQR6 CRIM1 DIPK1B SEPSECS BANP TLE3 SSH3 IGF2BP1 FLT1 PRMT1 IQCF3 GABRA4 ADGRV1 MKI67 SUPT7L APOB APLNR GLIS2 SOS1 SYBU GRM7 CFAP221 IL23R FAM170B SCN9A WDR72 DLG2 CD93 FGF10 ABCB4 MDGA2 SEPTIN11 ALS2CL DNAH12 COL4A2 PROM1 DLL4 TNFRSF19 PRKG2 UNC5D RBFOX2 TRIM58 SEMA6A ERC2 RASGEF1A AIF1L DRC3 TNRC18 TJP1 KCNJ15 USP35 TIGIT WIZ FILIP1 DDI2 NLRP13 PLAT RPS11 FOXO1 BRD8 WNT8A TOMM20L TTC23L PTPN14 SNX7 UCN RAD51AP1 DRAM1 CAMKK1 PLCD1 RSPH4A TMEM63B CAMK1G AQP4 MED30 RASAL2 ADAMTS16 TUBB GRIA2 KCNQ4 CDKN2B MMP19 CTNNA2 ATP2B4 FGF18 MYH7B DNASE1 TOPAZ1 TCAP KHNYN DISP1 GNAI2 MAGEE2 PLCXD2 TAS2R40 SLC26A4 ABHD4 BARD1 SPATA22 TRIM24 CC2D2B KCTD6 TTYH3 ACTR3B OLFM4 SLC7A6 CDCA7L FCAMR MYO3B PIWIL2 CHST15 LSMEM2 PDE6C HPSE2 COL21A1 UGT1A6 FBLIM1 TCF7L1 SMC1B SEPTIN6 NCAM2 ITGA6 DNAH17 KLF15 EMCN HJV WDR93 HTR1A POR TMEM131L RHOBTB1 CDKL1 PLA2G12B CLEC20A RIMS1 SLC26A3 NHERF1 LHFPL5 ILDR2 SPIDR SOX30 DNAH8 SOX5 SLC7A2 RNF148 BAG3 PEA15 SLC27A6 CLSPN COL17A1 SLC1A4 NCK2 EBF2 KLF10 PLEKHF1 PADI3 SLC7A14 MED14 AHDC1 AKAP13 JARID2 PRPF18 LRP5 GALNT15 UPK3BL2 ATP13A4 TXNIP CREG2 FCRL4 LMO3 RBM24 FAM117B GIMAP4 FMO1 ISL1 HACL2 ARHGEF2 SLC41A1 SLC4A8 ZNF385D KCNA4 SNRNP48 NTMT2 NIT1 CIART SCN1A DSC2 CSMD3 CCDC175 ACE ABCC11 GRM1 RIPOR2 KCNIP4 NLRP9 HIVEP1 WIPF3 MYH15 TAS2R4 SLC43A2 RETREG1 ICOSLG TGM5 ZP2 GAS2L3 SLC8A3 TSC2 LPCAT3 PRXL2B TIPARP UNC5C IL1RAP IL2RA MTHFR FGFR4 ZDHHC8 FSIP2 SLC30A8 POPDC2 USP34 SLC5A8 RALGDS RIMS2 ZNF618 SCG2 NELL2 EFNA1 CD4 WDR64 TDRD6 EWSR1 KCNH7 RASIP1 RGL1 SYT16 BTNL2 CNTFR ARL2BP CAPN14 MCTP2 CLEC17A PIK3R1 SLC2A4 CHI3L2 STAG3 CFTR ERICH5 TRPM1 VASP LGALS1 OLFML2A ABCC9 ST8SIA3 KIT CFAP97 PNKP CDC42EP1 VWA5B1 KBTBD13 NRXN3 EGFL7 SPAG16 SOX12 SLC28A3 KLRD1 MDK AMOTL2 CCDC33 AGT WNT5B TRAF4 CNGA1 FAHD1 TDRKH KIF21B HAL VASH1 ARPP21 NCALD OSBPL7 SEPTIN14 LAP3 PRR16 NYNRIN PRR12 TDRD5 ZMAT1 GRM8 CEBPD RFC1 ARRDC4 ZYX LRP12 TENM2 SIX5 GORASP2 ZNF19 PDGFA LIMD1 DYRK2 PYGO2 ADRB2 CDC14A CBX6 RHOF MINK1 EXTL3 SLC7A8 LHFPL4 CYP7A1 RPS19BP1 TASP1 DNAH3 ZBTB1 WBP1L COL4A1 PKD2L1 DMGDH VAMP1 ABCG5 SERPINI1 PPARA WNT9A LRRC8D TRIML2 MAB21L3 MEP1B PBX2 HECW1 CEP76 DGKI SPTY2D1 CLEC4F RFX6 MYT1 WNT11 CLEC3A MMP8 WNT9B GDF6 ASB18 POU6F2 GRK3 PTPN20 SEMA6C GFOD1 ARRB1 SPTA1 GK5 SMPDL3A POMGNT2 MOBP PLIN2 ANO4 SV2C COL9A1 SLC7A1 FLNB KCNJ6 HCRTR2 TMEM201 S1PR3 CENPP MYH9 LHX8 CDH7 SECTM1 PDZRN3 HTR2C CYSLTR1 GABRA2 GABRG2 KSR1 PEG10 TMEM150A ATG13 AZIN1 DEPDC4 HSF5 LIPG FBXO16 PBXIP1 SEMA6B KLHL6 PLEKHA8 RALYL PZP REM1 MUC19 STK38L TANC1 IGF2R FREM2 ZNF804B TMPRSS15 MED25 MED1 MEIKIN KIF7 CNTN6 GRIP2 STEAP1 TERF1 BST2 CHAC1 DYNLT5 CRISP3 IMPA2 RASGRP3 NANOS1 CFAP54 GLRA1 CDK5RAP2 RAB11FIP3 LCP1 GATA4 KIFC3 ARMC2 WNT16 CHRM3 EMILIN2 BMP10 AGTR1 TMEM8B LEMD2 MYOG TEX15 CDR2L RGS13 RORA STC2 ERMN TUBGCP6 LZTS2 TMC3 POF1B NUP62CL DSC3 SLC1A1 BCAT1 TONSL PDK4 ACP2 CCDC83 FMNL2 SLC30A2 KCNH5 WSCD2 CDH8 CCDC38 DNAH9 FAM107B OPALIN NME9 DSG1 TTLL4 FNBP1L GABRQ WNT3 FSTL4 CFAP263 FAM186A PCDH17 SLC1A2 ATG16L2 SGCZ ACTB RHBDF1 TBL1XR1 DHRS3 DIDO1 CUBN PPP4R4 CCL26 DNAJC7 RUNX1T1 SLC38A2 CDKN1C EYA4 WDR17 SPHKAP CCDC68 ARHGAP4 ORC1 GABARAPL1 YEATS2 SUN5 GRM3 USH2A SETD4 NEUROD1 VGLL2 GABRG3 ZBBX TNN SIRAL1 FBXO21 PPM1M PLCB3 TNK2 CSK CAVIN1 NOL4L DNAH2 CDH15 PROP1 IFNAR1 NRG1 BCL2L11 GARIN3 HELZ MID1IP1 HGD HGF U2AF2 RNF133 ANKRD31 ABCB11 AMPD3 NHSL2 MLIP KLF9 FEM1B FAM217B DSCAM RAPH1 ID4 WDR5 LDLRAD3 SHISA9 ZNF385A DYDC2 TTLL12 DCSTAMP GNAS CPS1 SLC44A2 TERF2IP MRTFA UBTF AGO4 MMP12 KLKB1 SLCO1C1 SYCP2 TPH2 TRIM7 CYYR1 GAR1 EN1 FAM222A SLC25A33 GAREM1 SPARCL1 TEKT1 SYNDIG1L ABLIM1 GRAMD4 PCSK1 PRSS22 STARD8 TOPORS DEF6 SNX18 DAGLA CENPL SLC17A6 TSC22D3 KIF20B SLC4A10 FBXL3 DPP10 SIM2 ZFP42 OTP POU3F2 DDX43 MGAT4A SEH1L VEZF1 HIC1 ATG5 GHR CXCL12 SERPINI2 CA4 RGS17 DDX53 NXPH1 CD74 RGS14 MAP3K8 GC TUT7 CCER1 ZNF462 ITGA7 CIITA UNC13A GABRA5 CXCL14 CDO1 RGS5 PLEKHM3 TRIM67 HOPX MAPK10 EIF2AK3 PLCZ1 IQUB REV3L PLAC9 PCDH10 NCOR2 MYT1L NSUN7 CSMD2 CD101 MED15 EMSY SLC49A4 IL18RAP NCKAP5L MTSS1 RHBDF2 RPL11 CD34 TNFSF4 ZFP36L1 KLK6 DYNLL1 NLRP11 MAP3K19 PIK3C2B FAM43A HS6ST3 MEPE CRB1 HCAR1 UTP11 DUSP7 IFNG KLHL10 TRIM10 WFDC1 TRIM54 SLITRK1 PNPO NSD2 CAT MTTP SMARCD1 EPHA6 PXN PITX3 PDILT SDS PFKFB3 TRIB3 BRINP2 KANSL1L ARRDC3 PPP2R2C ARHGAP15 PLPP7 GLI4 PAX7 EEF1AKMT1 ARAP1 PROSER2 SLC9C1 MCF2 CPB1 NT5C3A ECH1 SLC17A4 SAMD15 CACNA1A PIK3R6 JUP MALRD1 DACH1 TF SERHL2 SYNC TOB1 PINX1 SLC5A7 CSTF2T NEFH NPAP1 ADAMTS4 FXYD2 ATOSA DOCK3 KSR2 FMO3 LXN BOC RGMA TMCO5A GALNTL5 CNTROB ZBTB7B FOXP1 ZNF558 KANK2 ENO1 APOA5 H6PD SLC12A2 TRMT9B FAM221B FUT9 NEK10 SMG1 TBC1D9B TRIB2 LPL FEZ2 ATP2B3 LINGO4 SORBS1 FZD8 CLIP2 PRKD2 JAM2 NLRP7 ZBTB25 UBTD1 PIP5K1A GGTA1 UBAP1L DDIT4 PIWIL1 MVP BEND2 CEMIP EHMT2 MPP4 DNAH7 CD1E MIDEAS
Column: JCSM-17-e70337-s010.xlsx-DE_mRNA_BMD_vs_WT-GeneID

Genes (121): TCHH SHC4 WDR72 TIGIT CES5A MGAM2 ORC1 ADAMDEC1 GRIP1 PPP4R4 GADD45A CORIN TGM5 ATP8B4 GABRQ SV2C MYO3B ST18 SPTA1 NEK5 PPP2R2B MYB UNC79 UNC13A CRP DLG2 RGS1 LRP1B CSMD1 UNC13C WDR64 KCNJ15 RUNX1 SOSTDC1 NRXN3 FANK1 SCN9A MOBP SLC24A2 SCN10A DGKI DPYSL5 ANO4 FMO3 RGS17 LIPG NYAP2 GALNTL5 NRG1 SHC3 TNFSF8 KCNJ6 DNAH5 CPM DNAH7 CFI ARHGAP15 NEFL CEBPD CD101 COCH GRIK3 SPAG17 DNAI3 ASXL3 SLC4A10 TDRKH LSAMP RASGEF1A SLCO4A1 DDX43 SLITRK1 FOSL2 UNC80 JAKMIP2 HAP1 AMPD3 NMBR TMEM45A CACNA1A GALNT15 HAVCR2 FMN1 ERC2 LINGO4 TTC12 TENM2 SLC27A6 CRACDL CUBN CHRM3 MGAM HOPX GABRA2 ADAMTS4 GARIN3 NEFH CCKAR DSC2 EMB CEMIP DNAH17 SLC1A2 CFAP69 CYP7A1 UGT1A6 CARMIL1 CRB1 FAM13A GAPT CD163 TRIB3 MYH15 CLEC7A CCN1 ANXA13 MS4A2 COL17A1 CDKN2B TNN KIAA0319
Column: JCSM-17-e70337-s010.xlsx-VENN_mRNAs-Upregulated_Genes

Genes (370): RGS5 SLC7A5 ATL2 ACSM5 SLC41A3 ARHGEF28 BBS5 PLLP CHCHD10 HHIP STAC FAM107A KLF15 EGFLAM MYOC CRYBG3 HSPA12B MLXIP CA14 USP2 ADIPOR2 SLC25A20 CHP2 GRID2IP PTH1R ZNF853 EGFL7 PFKFB1 USHBP1 ADCY2 CCM2L DNAH11 FZD9 CA10 CYSRT1 SLITRK5 ATF4 ROS1 SMCO1 ASS1 RAPGEF3 ASB2 CYYR1 RASGRF2 ING2 FAM43A GHR PHKA1 TCF15 PHACTR2 RAPGEF4 NKD2 ZBTB16 TEX9 SOX7 ADGRF5 MFAP3L SFXN5 SLC3A2 SLC16A10 PPP1R3A AMIGO1 PGM2L1 SPSB3 CES3 PAIP2B EFNB2 PGP UBE2QL1 TRPV3 LDHD ZBTB44 GANC RIPOR3 RETSAT MYRIP PPP1R3G SATB1 RGS6 MATN4 ARHGAP44 CNTNAP2 GATA2 CEACAM16 NPR1 ATP7B AKR1C8 UBALD2 NOSTRIN AK1 GPIHBP1 ACSL1 DKK2 FOXO6 EMILIN3 MSTN CCDC81 DRD2 MLYCD ASB4 SH3RF2 RNF157 SMAD7 LRRC2 SLC6A4 EPB41L4A ST8SIA5 DCLK3 TMEM266 NOTCH4 FDFT1 SSC4D TIE1 ARHGEF15 MICAL2 LRRC30 TBC1D4 PGM1 ADSL EFCC1 SHE GZMM FMO2 EMP2 SUSD2 SYNPO S1PR1 LVRN RASD2 MN1 LPIN1 HOXA13 CD300LG TMEM140 AK4 ESAM CNTNAP5 FAIM2 ADCY5 DAPK2 KY GREB1L CACNA2D4 MYBPC2 CLEC3B KLF11 COLGALT2 AFDN TSPAN13 KLHL33 ELAPOR2 ANKRD34A LINGO1 ITM2A CDC42EP1 PLIN4 CNTFR GPC3 KCNJ12 IRS2 NTF3 SRCIN1 TRIP10 DUSP26 BAIAP2L2 EIF4EBP1 BTC VIT SLC29A2 KCNS3 GPAM SACK1H FRAT2 CMYA5 JCAD KIF26A PLPP7 F8 TECRL LRATD2 FAM163A NHERF2 KLHL38 ABCA5 TMEM53 MGLL RORA BNIP3 CAT TUBA8 MYCT1 ACE OCLN NRG4 SCN1B RBPMS2 LRFN3 FHL5 DMD MAOB CD36 ADRA2C TMOD4 GGT5 SLC16A3 PEBP4 MAP4K2 CDKL1 ASB9 ALS2CL RIMKLB PRIMA1 POPDC3 GULP1 HDAC11 USP43 CADM2 FOXD3 BOLL NMNAT3 HOMER3 PPM1L PHKB LPL IGFN1 GPX3 KANK3 MARVELD2 WNT5A WNK4 FLT1 WNK2 MAFA BTNL9 PRAG1 TMEM184A ANKRD9 GAL3ST3 CARD10 PYGM SCRN2 DCUN1D2 VSX1 NOS3 TJP1 FBXL4 UCP3 TMEM204 TMEM201 TLN2 NTM EPAS1 ATRNL1 TIMP4 ASIC1 MACROD1 CLDN5 FAM180A RASA4B SLC25A29 LIMK1 NOS1 SPOCK2 SMTNL1 PDE4C SLFNL1 HIF3A FAM124B MYLK3 PLEKHD1 SYT12 DLK1 ACACB MMD AGTR1 PLEKHF1 MYH11 PCOLCE2 CFAP206 SHMT1 MICU3 SEMA5A ASB11 RBM38 ADCY1 AASS ALDH1A2 LNX1 NOX5 HSD11B1 TIMP3 PLCB4 PLIN5 NECAB2 CFD EPHA5 ACSL6 PTGDR PTER YBX2 CCDC160 PVALB TRNP1 PPP1R14C FBXO40 WFIKKN2 WNT4 AGT SLC25A34 CSRNP3 MYOCD MYL3 RHOBTB1 SLC38A3 CACNA2D3 EN2 PSTPIP2 GRIA4 SMTNL2 TEKT1 ASB16 IRS1 SNCAIP ADRA1A LAD1 ERG CHST9 JPH1 FHL3 ZNF865 FMO1 TBX3 LAMB4 HOXB6 SLC60A2 BCL6B ANKRD13B PPP1R1A COL6A5 LPAR4 MANEAL GABRG1 BEND5 HPGD ADAM22 MLXIPL REEP6 ATP1B2 ASB14 METTL24 CELSR2 ASB15 MYLK2 CMTM8 CCDC110 SLC9B2 SGIP1 SYNGR1 SYT9 PODXL AXIN2 SOX13 RASIP1 GPR157 BARX2 RPL3L RNF144B HJV SLC27A5 MOB2
Column: JCSM-17-e70337-s010.xlsx-VENN_mRNAs-Unnamed_4

Genes (99): DBP PIK3C2B ST8SIA4 NRK STX1A DRC3 B3GNT8 MYOG IL34 VASH1 PRCP EPHB3 SLC22A16 CYGB GIMAP4 PLEKHH3 SLC7A2 FXYD2 FGF18 ICOSLG IL33 HOXD3 HIC1 DUSP10 FSCN1 NWD1 DNASE1 VGLL2 CNNM4 FGFR4 LRRC24 LRRN4CL ASB10 SLC1A4 FUT1 MTHFR PIK3R6 KDR RCOR2 TRAP1 RNF122 RGS14 SYTL2 RASSF2 LBH MYOD1 NTMT2 NEU3 CCND2 PAFAH1B3 TNFRSF19 APLN NECTIN1 RASSF4 SLC5A3 SOX4 MPEG1 BCL9L SOX8 CD4 RENBP MAMSTR GRAMD4 SPIN3 PPM1K AIF1L SLC4A3 PXYLP1 S1PR3 TNFRSF11B ADAMTS16 MMP15 ATP1B4 IGF2R TUB SOX12 MYH7B CENPE RTN4RL1 GRIP2 IL2RA COXFA4L2 PEG10 LSMEM2 SERPINE2 CYSLTR1 CLCN5 RAB40B ZNF467 APLNR PCDH12 WNT9A NES ATP2B4 LXN KLHL6 KIF21B PTPN6 CYSLTR2
Column: JCSM-17-e70337-s010.xlsx-VENN_mRNAs-Unnamed_5

Genes (14): CCND2 MPEG1 EPHB3 PTPN6 NES RASSF2 RASSF4 NECTIN1 LRRN4CL SERPINE2 GIMAP4 PEG10 IL34 CLCN5
Column: JCSM-17-e70337-s010.xlsx-VENN_mRNAs-Up_in_DMD_vs_Down_in_BMD

Genes (11): TMEM201 USP43 SHMT1 MLXIPL AGTR1 LNX1 HPGD CFAP206 KLF15 MYLK3 TEKT1
Column: JCSM-17-e70337-s010.xlsx-VENN_mRNAs-Down_in_DMD_vs_Up_in_BMD

Genes (369): ANKRD34A EFNB2 RAPGEF4 CD300LG KLF15 TMEM266 CELSR2 GGT5 BAIAP2L2 DMD TRIP10 ALDH1A2 USP43 CFAP206 KLF11 JCAD ABCA5 PLLP TRNP1 ERG MLXIPL RORA PODXL CHST9 ESAM EFCC1 TMEM201 EMILIN3 RIMKLB ROS1 SLC25A29 WFIKKN2 RNF144B DNAH11 SOX13 MOB2 PYGM DUSP26 CMTM8 SGIP1 HDAC11 GPAM KY TIMP3 ADRA1A HPGD CHP2 TSPAN13 GAL3ST3 PAIP2B DLK1 ZBTB44 ZNF865 UCP3 ARHGAP44 WNT4 BTC YBX2 F8 HSPA12B MICU3 CCDC160 REEP6 ASB16 ARHGEF15 STAC PHKA1 FMO2 NECAB2 ASB2 MYBPC2 MGLL MICAL2 PLIN5 EGFL7 RPL3L METTL24 TIE1 CES3 PLEKHD1 AMIGO1 ST8SIA5 MSTN ACSL6 IRS1 ASIC1 SFXN5 DCUN1D2 WNT5A KCNJ12 FMO1 CA14 SLC16A10 LDHD ADIPOR2 SYT12 EN2 ATRNL1 LPAR4 MFAP3L HIF3A CD36 ATP1B2 RASD2 FHL3 HJV PCOLCE2 SATB1 ACSM5 SLC25A34 PFKFB1 GABRG1 ANKRD9 MYLK3 GULP1 GRID2IP BOLL CNTNAP5 EMP2 PGM2L1 TLN2 ACSL1 ASB4 LAD1 PPM1L EGFLAM KLHL33 NOS1 BEND5 GATA2 MYRIP MLYCD GPR157 MACROD1 NKD2 PTER PLIN4 PTH1R FAM180A MYCT1 FZD9 SSC4D CEACAM16 VSX1 LRRC30 PPP1R3G LVRN EPHA5 SMTNL1 TMEM140 GANC GZMM SUSD2 HSD11B1 FDFT1 SPSB3 AFDN SLC60A2 RGS6 SYNPO CNTNAP2 PPP1R1A SLFNL1 PHACTR2 KLHL38 SRCIN1 SLC6A4 SLC38A3 LINGO1 GPIHBP1 BARX2 AK4 LAMB4 EPAS1 SLC25A20 FBXL4 DRD2 FAM107A RHOBTB1 SCN1B GPX3 ADCY5 AK1 CCDC110 ZNF853 EIF4EBP1 FAIM2 MARVELD2 SHE FAM163A CACNA2D4 ACE FLT1 NOTCH4 OCLN CYSRT1 TBX3 CADM2 DCLK3 HHIP PSTPIP2 SHMT1 CFD MAOB LIMK1 CHCHD10 S1PR1 CLEC3B UBE2QL1 ATP7B KANK3 MLXIP SYNGR1 POPDC3 MMD TCF15 CRYBG3 ACACB PTGDR CCM2L LPL MAP4K2 SLC29A2 LPIN1 KCNS3 PGM1 PDE4C TRPV3 ANKRD13B BBS5 BCL6B CDC42EP1 ASB11 ASB9 FHL5 NRG4 PRIMA1 TEKT1 TMEM184A SPOCK2 SLC41A3 ADCY1 PEBP4 RGS5 CSRNP3 ASB15 TJP1 MAFA GRIA4 SMTNL2 ADRA2C CDKL1 ASB14 ADCY2 FOXO6 RBM38 SMAD7 FRAT2 MYH11 NPR1 PPP1R3A TBC1D4 USHBP1 MYLK2 SYT9 LRATD2 HOMER3 TMEM53 NOS3 COLGALT2 PRAG1 DAPK2 SH3RF2 NOX5 KIF26A FAM124B NTF3 TUBA8 NMNAT3 AKR1C8 TIMP4 CMYA5 SLITRK5 USP2 GREB1L CYYR1 CLDN5 NTM TECRL IRS2 SLC3A2 JPH1 CACNA2D3 PLEKHF1 MYL3 MATN4 SMCO1 RETSAT HOXB6 ARHGEF28 NHERF2 FBXO40 GHR MYOCD PPP1R14C NOSTRIN RBPMS2 ING2 TMEM204 TEX9 AGTR1 MN1 SACK1H AGT BNIP3 PLCB4 ASS1 COL6A5 ATL2 LRRC2 VIT RASGRF2 ZBTB16 SLC16A3 ADGRF5 SNCAIP LNX1 CARD10 ADAM22 RIPOR3 RASA4B IGFN1 ATF4 AXIN2 FAM43A RASIP1 CCDC81 PLPP7 CNTFR BTNL9 MANEAL WNK2 FOXD3 HOXA13 UBALD2 SLC9B2 PGP EPB41L4A PVALB CA10 CAT PHKB ADSL SOX7 LRFN3 WNK4 GPC3 TMOD4 DKK2 MYOC ELAPOR2 RNF157 SLC27A5 SLC7A5 ITM2A SCRN2 RAPGEF3 ALS2CL SEMA5A
Column: JCSM-17-e70337-s010.xlsx-VENN_mRNAs-Downregulated

Genes (31): SLC9B2 SLC3A2 SLC38A3 CAT SLC16A10 SLC25A29 SLC25A34 CADM2 CARD10 MYRIP MYOC MYCT1 MYBPC2 MYL3 SLC6A4 MYLK2 CACNA2D4 CACNA2D3 SLC29A2 MSTN NHERF2 MYLK3 CA14 SLC25A20 MYH11 SLC41A3 SLC7A5 MYOCD CA10 SLC27A5 SLC16A3
Column: JCSM-17-e70337-s010.xlsx-VENN_mRNAs-Unnamed_9

Genes (1082): RASSF4 PLXNC1 GOLT1B BMAL2 P4HA3 PREX1 NUCB2 RNASE6 SHCBP1 ITGB2 NCF4 WAS CD1D TLR1 LCP2 E2F2 CLU FAM43B CORO1A EFHD2 CDC25C GPC4 IFITM1 C2 ANXA2 KCNK1 SLC67A1 WT1 GGT1 GYG2 PRUNE2 FOLR1 AMPD2 RHOH RRM2 ALX4 SMIM3 SGMS2 ERBB3 NME1 VGLL3 KCTD12 PTBP3 MICALL2 NEK2 LRRC15 HSPH1 FKBP11 PLK4 TXN TM7SF2 ADAMTS7 BMPER RASAL3 RAB13 CDK14 TMEM37 ABCG1 HES6 SLC15A3 RASL10B CCNB1 APBB1IP SIGLEC5 ZNF275 BAX GLIS3 CSTB LRRC3 EIF4A1 SH2D6 KCNK12 SHTN1 IL18 BIN2 CDKN1A CHODL VSIG4 ELL3 GMFG HTR7 TUBB2B ARHGEF19 TMEM132A CD83 MAP1A SP5 INTU S100A1 MX2 PLEKHO1 FGF11 NHERF1 ARL4C DNM1 ABCA1 SIRPA SPSB1 SCN3B CORO2A PIK3CG IQGAP3 TICRR CCNB2 DNTT NPNT DOK1 DMBT1 SDF2L1 C5AR1 CTHRC1 S100A10 SYNJ2 CD300LF JAML THOC6 BCL2L11 P2RY6 TYMS CMKLR1 GIMAP5 NAAA IFI30 SNX32 TRIM38 PDPN SCIMP MVP MS4A4A LAT2 C4A SLC8A1 S100A13 HSH2D MCTP1 PANX1 TUBA1B TUBB6 LRP8 RRAD GPC6 MDFI MGP IKZF1 TIPE2 LY96 IL6 GXYLT2 ARHGAP11A FGD3 COMP NES SCML4 ABHD12 THBS1 NUF2 BASP1 SLC17A9 MCM4 BATF3 STK39 CHN1 NCAM1 POLE INSIG1 FAM171B ITGAM P2RY13 NDNF GPR153 DMPK RASD1 TMEM254 PNP ZCCHC12 EPPK1 RGS18 FCGR1A COL8A1 IL10RA KCNE1 GFI1 CALML4 NMRK2 GPR75 NCKAP1L SRGN RCAN1 KPNA2 TPBG CD80 RPS6KA1 SLC20A1 RUNX3 HMMR MID1 LAPTM5 HAAO CDCA8 GPR34 FGF7 MIDN TNFRSF1A MAN2A1 C3AR1 MAP3K7CL TAGLN2 HAND2 HS3ST6 ANXA5 FERMT3 SHB ANLN PLAUR CHRNG SPC24 FBXO10 ASPHD2 BNC2 RCVRN P2RY11 RGS10 STX3 DENND2D S1PR2 RBM47 CXCL10 S100A6 PHLDA1 IQGAP2 ADAM33 ODC1 CDKN3 IGSF1 PKMYT1 FJX1 RXFP3 CAPG KNTC1 KIFC1 CDC20 BEND6 TIMP1 HSPA2 GALNT6 HSD17B13 RP2 BRCA2 BCL11A RBP5 ASNS RGS8 ARHGAP22 CDC50B CARD9 CFL1 RPL3 WWTR1 PRSS22 AOAH MCOLN3 WDR89 BANK1 PDGFRA HK1 SLC24A4 PTPN6 ISG15 SERPINE2 PTGFR PRR5 GALNT7 RFX2 CD44 NRCAM HMOX1 KLRK1 HIVEP3 RIN1 MSX2 MEIS3 BUB1B ZC3H12D LSP1 TDRD1 PRSS35 SLC4A5 CAPZA1 EPB41L1 CCNA2 PLAC8 SIRPB2 GBX1 IPCEF1 MLKL AHNAK2 ADAM28 AIF1 SCN2B MCUB SLC36A1 TTK BCL3 LRRN4CL MYBL2 LY9 FCHO1 IL16 CASQ2 IFT56 RAD51 CREB3L1 TUFT1 PTAFR RBP1 MPEG1 SMOC2 KCNK6 DRAM2 CYFIP2 DNMT1 IFIT3 GNAO1 ZFP36 BGN KIF11 KCNN1 LPIN2 LOXL4 HCLS1 MTURN ALDH18A1 BCL2A1 HNMT DOC2B EMP1 SCARA3 RAB6B ARHGAP4 CD180 DNASE1L3 CSRNP1 MX1 P2RY12 KCNAB2 SLCO2B1 MPZL2 SUSD3 MYADM HP BCAS4 MCM3 F13A1 MCM5 DDX60 TLR6 ABR MAPK8IP1 IL34 IKBKE CDH1 NECAB3 RUNX2 TMEM26 PTPRO P2RX4 HHIPL1 GPSM3 GIMAP8 CD274 DCK DOCK2 LIMA1 DSE TMTC1 IL27RA KCTD4 CD5 STAB1 ASPN PRKCB GLRX IFI44 GRIA1 SLC37A2 TNFSF13B SMAD9 PCBD1 CD86 LZTS1 TNFSF9 NPM3 COLQ ITGBL1 DPP3 PLEKHA4 SAMSN1 MYL4 MATN2 NEK6 RDH10 LOXL1 PREPL SLC6A12 RASSF2 NFAM1 ST14 THY1 PAX1 FIBIN LCP1 ITGA4 PHACTR1 PGAM1 KCNIP2 PGM2 ARHGAP45 PRDX1 IL10RB CKAP4 PILRA TACR1 MAP3K9 GIMAP6 DACT1 CLCN5 SDC2 CEP41 PDLIM4 TVP23A ANGPTL2 SPRED3 LBP AIPL1 UBE2C RAB31 RHOB GALNT3 CILP2 COL4A4 PHF19 SLC46A2 BICC1 TLR7 DLEC1 WDFY4 MYD88 PRG4 ADGRG6 CRYBG1 SLF1 TNFRSF8 CHRNA1 SLC9A9 ETV5 DAP MACF1 POU2F2 SRXN1 IL21R FBLN1 ANXA1 CPNE5 KLF5 SLC8A2 MEDAG PTGDS EVI2A UCHL1 UNC93B1 SLC16A7 LYZ CYTIP VDR PLK3 PCLAF CSPG5 MBOAT2 SPINT2 FKBP10 CEACAM1 NUMBL TNC DTNB OLR1 CPEB2 C3 CCNB3 COTL1 FN1 ALDH3B1 FNDC1 SOWAHD RMI2 MCM2 ZC3H12A PIK3R5 RORC FBLN7 S100A2 ZYX CALHM6 KHDRBS3 SPON1 FCGR3A UBE2T ARPC1B IRF5 UTS2R EZR ADORA2B GSTM3 RNF24 KIF4A ACOXL IRAK2 CEP55 CASP3 CERS6 CTSH PRRX2 DUSP5 PLCB2 PIK3AP1 CADM1 PRSS8 CDC6 C1QB PRR32 DCLK1 OSBPL6 BUB1 DAPK3 SERPINE1 VASH2 KCNG1 MREG GPR183 CDH11 HACD4 STK17B C1QTNF3 CERCAM UBASH3B MRAP2 MFSD2A ESM1 ARL11 HERC5 GLIPR2 APRT LGMN PTPRC PLEK GALP CPA1 ARHGAP42 SLAMF8 ANKRD35 UHRF1 RRAS2 DPYSL3 DAPP1 SLAMF6 TRIM9 PPFIA4 RASGRP1 TMEM176B IL1R1 GUSB MATK SH3BP1 PTK2B KIF14 SORCS2 CDCA3 ACCS PLEKHG4 CEMIP2 SLC41A2 PIMREG ARID5A ACTC1 TRIM14 TSPAN33 TRAPPC3L HEXB CBARP PRSS56 MAN1A1 ROBO1 RNASET2 SOX11 LHFPL2 NOCT DAB2 NAV3 COQ10B KERA THBS4 GIMAP7 ROR2 FRMPD3 MAP1B RYR3 FSTL5 GPR85 DNAJA4 HAPLN4 FMNL1 TTC21A RAB11FIP5 IL10 PLAU EGR3 C4BPA PEG10 IFFO2 CHDH PLAT ICAM1 PTK7 SELPLG CD3G APOBR DHX58 TRPM2 GALNT5 CHRNA3 FGF2 ITGA11 COL4A3 UCK2 MAP1LC3C PRDM1 SERPINB1 KIF15 MERTK CD22 OSMR CD37 UCP2 PADI2 MKI67 SLA IFI6 CDKL2 CHRNE FCGR2B CCDC88B ANKDD1A GIMAP4 ANXA8 STRIP2 NUDT14 CGAS SIGLEC1 TUBA1A CREB3L4 SFRP2 FXYD5 VCAN ALOX5 IRF8 MUSK FOXP3 PARP8 EXOC3L4 ARHGAP36 DNASE2 POSTN BMP1 LAG3 S100A16 CLEC5A LNP1 FSTL1 AURKA GPX1 NFKBIZ ISYNA1 FRMPD1 MYCL SLITRK2 PUS7L NLRP1 MDFIC MYOF ANGPTL6 TNFSF15 CLMP PSTPIP1 TCEAL9 PTPRJ PLOD2 MMP25 SPECC1 NCF2 RELT APLP1 NNAT PGBD5 RGS16 SHROOM3 CD14 SAT1 FRMD6 MLLT3 RARRES1 MAP3K8 MYO1F CTTNBP2NL TNFAIP8 CD53 PMAIP1 CFP GFPT2 SLC26A7 ARHGAP30 CD68 PAQR7 TSPAN9 LRRC17 CSDC2 PRTG GPNMB TOX CD300A BCAS1 ITGAX STXBP2 MND1 MYMK EPHB3 SYK MYF5 ARMCX2 S100A11 LIPA SASH3 SULF1 STX11 JAK3 CKB GJA1 TMEM119 PFN1 COLGALT1 PKNOX1 FAM78B PRRG4 CYBA S100A4 GGACT TPD52 CSRP3 NFKBIE SCPEP1 GAS2L3 FAM111A TOP2A TMEM59L PRKCD SOX9 GSDMD SELL CCL2 GAL TMEM163 OTULINL TREH TSPYL5 CLEC11A GM2A LGALS3 TGFBR2 RARRES2 ADAMTS14 LHB LPXN PCYT1B SH3PXD2B KIF20A NGEF CSF2RB PTN CD48 TLR2 PLK1 AMBN ERRFI1 CCND2 ABRACL BLNK LGALS9 TNFAIP6 ADAM12 EVI2B ACHE TMEM178B CTSL CSF1R MAP4K1 SH3TC1 ETV7 VWA5A CPA5 APOE LOXL2 MAGED1 MYL5 MEGF9 CASP10 NLRP3 TSKU CSF2RA ARRB1 MRC1 TJP3 SACK1A IER5L F5 F2RL2 IGFBP4 SLC2A1 GLIPR1 JUNB CEBPA C2CD4B KNL1 COL12A1 CD84 KYNU IGF2BP3 TRIM29 CCDC7 TMEM40 KCNE5 SACK1D THBS3 SBNO2 SACK1G IL7R BTK GIMAP1 OSCAR CCL8 TAGLN3 IL33R SLFN11 C1QC BAG2 CRHR1 KDELR3 NECTIN1 TYROBP CSF3R DRC1 CKAP2L SLC29A3 RAI14 TENT5B TAL2 CASP1 MSC TUBB4A CPA4 TNFSF18 KIF18B SELENOM HCK PTPN18 FYB1 SNAI2 CFB CD300LB NPL TFEC FAM20A TK1 CSF1 PIEZO2 EPS8L3 FHL2 FNDC5 SIGLEC14 ABHD6 E2F8 NABP1 MS4A7 EMP3 RRBP1 SSX2IP FLVCR2 TLR9 NKG7 DCX CENPF CCR6 HSPA6 NCS1 OAS2 SEC24D SPX PTHLH PERP CD300C CTPS1 STAP1 SH3KBP1 GMIP SDC4 ACP5 MLLT11 RAB34 SLC49A3 RACGAP1 RHOD CTSS CX3CR1 ADGRE1 NT5E EPB41L3 CCR1 RHBDF2 SFXN3 TGM2 SLC35F3 UGCG ATP1A1 SLC2A9 GPR137B OLFM1 RASGRP4 GPR35 PLK2 UGDH MASP2 KMO CBR3 PYCR2 GALNT12 C1QA TGFB3 SCN5A RCN3 NGFR MSR1 DENND1C GPR31 NCKIPSD TIMD4 LITAF AFMID PYCR1 VIM FCER1G PDCD1LG2 SH3BP2 ATF3 GPR65 SPATS2 NUP93 GNG4 ARHGAP9 IFNAR2 TP53I3 THEMIS2 ZFP36L2 AP1S3 TRAF1 ANKRD1 TENM3 SLITRK4 SCRN1 CD2 CYBB PHLDB3 CST3 KIF23 LY86 SH3BGRL PFKFB2 GNA15 EGR2 PHLDA2 CD200R1 INPP5D EXO1 CXCL14 CYTH4 CRABP2 LUM MAMDC2 LRFN2 TMSB10 RAP1GAP2 KLF6 CTSZ SRI COL19A1 TAGAP CDKN1C FAP ORAI2 SLC39A14 TGFBI DOCK8 TMED3 SLC6A13 CXCL16 TNNT2 CILP ATP10A LGALS3BP PLD4 RCN1 FREM1 CSRP2 MILR1 MEST WNT2 LRRC25 SERPINH1 TPPP3 PLTP HEPACAM2 ARC FOSL1 IRX1 ENC1 LGALS8 ABCC3 BAALC PARVG TSPO DLGAP5 RGS2 ETV6 ARRB2 VAT1 NIBAN1 SOCS3 EFHC1 DNAJA1 MMP14 CPQ SPAG5 SLC7A7 CHTF18 BHLHE22 TREM2 CCR5 RNPEP FGD2 CAPN6 TMEM156 CCR2 MYL9 BCAT1 SPI1 SCUBE1 TLR8 CHRND FAM111B SLC11A1 EPSTI1 TLR4 VAV1 CTSB SFRP4 NCF1 ADA2 IGSF6 SLC18A1 ADAM8 DHRS9 AVPI1 DOK2 SPP1 TRAF3 NPC2
Column: JCSM-17-e70337-s010.xlsx-VENN_mRNAs-Unnamed_10

Paper: PMC13551010 (part 1 of 2)
